Paper: PMC3766418
Gene lists read by software from the paper's tables and supplementary files (Rummagene). Names were converted to human gene symbols, whatever the organism studied; row order is not kept.

Column: nihms432928.nxml--Previously_identified_locus
Caption: published GWA studies of QT main effects were similarly null (interaction P ≥ 0.01, **Table 2**)  t-distribution meta-analytic P-values from ten cohorts examining drug-SNP interactions limited to 26 SNPs with genome-wide significant effects reported in prior studies of the QT-SNP association among populations of European descentThiazidesRNF207NOS1APATP1B1SCN5APLN, SLC35F1KCNH2KCNQ1IntergenicLITAFNDRG4LIG3,RFFLKCNJ2
Genes (9): KCNH2, KCNQ1, NOS1AP, ATP1B1, KCNJ2, LITAF, SCN5A, RNF207, NDRG4

Column: NIHMS432928-supplement-1.docx-3-eTable_4_Characterization_of_the_top_five_loci_for_four_QT_drug-SNP_genome-wide_association_studies_in_10_populations_of_European_ancestry_2
Caption: provided written informed consent. Additional information on the participating studies is provided in the **Supplementary Material**
Genes (14): CNTNAP2, CARTPT, LRFN5, CAMK1D, ADAMTSL1, CCND2, ZNF496, DPH5, CREBBP, ROS1, FASTKD2, SP3, POU3F2, GNAL
